Paper: PMC6412740
Gene lists read by software from the paper's tables and supplementary files (Rummagene). Names were converted to human gene symbols, whatever the organism studied; row order is not kept.

Column: nutrients-11-00418.nxml--Symbol
Caption: 1, mitogen-activated protein kinase 1 and heat shock protein family B (small) member 1 (**Table 1**)  Mucosal proteins contributing to IPA pathways and networksACIN1CYCSHSPB1LMNASPTAN1CAPN1MAPK1IL1RNEPRSFARSBKARSNARSRARSTARSVARSYARSACOX1APOA1CYP2C18FASNGPD1HSP90B1PDIA3ALDOBENO1FBP2TPI1ATP5F1BATP5PBATP5POCOX5ANDUFA9NDUFS1NDUFS2NDUFS3NDUFV2UQCRBUQCRC2CBR1CCT7DNAJB11FTH1FTLGSRGSTM3SOD1USP14CA3ALDH2ANPEPGGHGsta4GSTZ1ACTN1ACTN4DSPFLNAFLNCFN1MYH9MYH11MYH14MYL9PPP2R1AVCLMuc2CingEIF2S3ELAVL1APOECNN1PLECATP2A2CKMDESC3HPSERPINA3AAG1ADAM10APEX1CPS1H1F0Hist1h1eHMGCS2NAMPTPDHA1SF3A1SLC25A5TIMM13VDAC1ACAA2HADHAHADHBIVDARPC5IQGAP2Col6a3MTTPPC
Genes (92): ATP5PB, FASN, HSPB1, GPD1, SERPINA3, EIF2S3, GSR, ACAA2, DES, TPI1, NDUFS3, NDUFS2, NDUFA9, USP14, KARS1, HADHB, NAMPT, ELAVL1, NDUFS1, UQCRC2, ANPEP, ACOX1, H1-0, LMNA, MAPK1, EPRS1, VDAC1, SF3A1, GSTM3, HP, NDUFV2, CNN1, CKM, IL1RN, ACIN1, TARS1, IQGAP2, GSTZ1, ATP5F1B, NARS1, GGH, HADHA, SPTAN1, MTTP, FTH1, FLNC, APEX1, ACTN1, FLNA, ARPC5, PDHA1, COX5A, PDIA3, CYCS, HMGCS2, IVD, VCL, FN1, ALDOB, HSP90B1, UQCRB, RARS1, CYP2C18, MYH14, MYL9, ADAM10, ATP2A2, SOD1, FARSB, SLC25A5, C3, ATP5PO, FBP2, PPP2R1A, APOE, CAPN1, ACTN4, PC, YARS1, VARS1, CPS1, DNAJB11, FTL, DSP, CBR1, MYH11, MYH9, ENO1, PLEC, TIMM13, APOA1, CCT7
